Source: Rummagene, which extracts columns of genes from supplementary tables. Genes are given as human symbols even where the study used another organism, and not in the table's order.

Genes (6): EXOC3, EXOC4, EXOC5, EXOC6B, EXOC7, TRAPPC6A
Column: fpls-14-1120841.nxml--Type

Paper: PMC9950755
